Paper: PMC13685990
Source: Rummagene, which extracts columns of genes from supplementary tables. Genes are given as human symbols even where the study used another organism, and not in the table's order.

Column: sciadv.aef4365_sm.pdf-0-Name
Genes (14): CENPH, CENPI, CENPK, CENPL, CENPM, CENPN, CENPO, CENPP, CENPQ, CENPS, CENPT, CENPW, CENPX, ITGB3BP
